Paper: PMC10135108
Gene lists read by software from the paper's tables and supplementary files (Rummagene). Names were converted to human gene symbols, whatever the organism studied; row order is not kept.

Column: antibiotics-12-00707.nxml--Formulae; antibiotics-12-00707.nxml--Unnamed_0
Caption: As seen from **Table 3**  Observed responses for the prepared TEs formulationsF1F2F3F4F5F6F7F8
Genes (6): ATP5PF, F2, F3, F5, F7, F8
